Source: Rummagene, which extracts columns of genes from supplementary tables. Genes are given as human symbols even where the study used another organism, and not in the table's order.

Genes (30): ADRA2A AKR1B1 AKR1B10 ALDH1A1 ANXA8L1 ASS1 CA2 CCN1 CLIC3 CRABP2 DPP10 EPB41L1 FAT2 HAPLN1 KCTD12 LUM NQO1 NT5C3B PEG10 PLPP3 PTGES PTTG1IP RBP7 RHOB RLF SLC26A2 SLC3A2 SLC7A11 SLC7A5 SPTBN2
Column: iovs-66-3-16.nxml-Table_1-Gene_Symbol

Genes (30): ADIRF AHR ARHGDIB CASP1 CEP164 CEP97 CKB CNN1 CNTNAP1 COL1A2 COL8A1 CRYAB CYB5R2 ECT2 EPPK1 FBP2 FLNB GCHFR KRT19 MANSC1 MYEF2 NCOA7 PKM RFXANK SC5D SDC1 STK26 SULF1 TERT TPM1
Column: iovs-66-3-16.nxml-Table_2-Gene_Symbol

Paper: PMC11895853
